Gene lists read by software from the paper's tables and supplementary files (Rummagene). Names were converted to human gene symbols, whatever the organism studied; row order is not kept.

Genes (1620): DUSP6, MEF2C, ZBTB16, IFNA7, MDM4, IL17RA, ASXL1, IFI6, H3-3A, CFD, ATG5, PKMYT1, KDM6A, G6PD, IL33R, CCR7, PDGFA, UBB, MSR1, PLA2G6, IL10RB, FZD2, RSAD2, RPLP0, TLR7, IL36R, SELP, CCR5, HLA-DMB, MST1R, PRLR, RASGRF2, ATG16L1, TAP1, ESR2, CCL20, TYMS, MKI67, PLK1, VEGFC, TRAT1, CCL8, LTB, ZBTB20, XCR1, HDAC1, CD70, SERPINA1, COL17A1, ALCAM, KLRD1, HERC6, IFITM2, CD44, IL17RB, TPSB2, WIF1, PARP9, NPM2, FGFR2, HDAC3, RAD50, MTF1, HES1, FCGR3B, ICAM3, HDAC4, PGC, ATG12, OPN3, HLA-E, BAP1, TP53, ALDOA, FGF10, CCL22, MS4A2, TMEM45B, NDUFS7, AQP5, AQP9, COL24A1, BRD2, ZIC2, IRGM, KYAT1, ATF3, COL11A1, COL2A1, FEN1, PPBP, HGF, GPT, C2, CD83, MRE11, FPR2, FOSL1, GLS, THBS4, DDIT3, CXCL14, CREB5, LCOR, CIC, CTSG, STAT6, ENDOG, E2F3, ADH1B, PSEN1, IL6, BMP4, COL4A3, BTLA, FGF21, MCM4, IL32, IL12RB1, FGF2, PYCR3, ACOT12, BTK, ATR, SIGLEC1, AKT1, COL4A5, EIF5AL1, PGF, BCAT1, IFNG, INPP5D, MAPK10, PCK2, PPARGC1B, GZMM, LAIR2, NOS2, SF3A1, ETS1, CXCL5, RPS6KA5, POLR2D, GBP2, PRKACB, MMP9, DTX4, CXCL10, COX4I1, SLC25A1, FCN1, NCF4, CD2, HLA-DPB1, REL, KMT2C, F13A1, BST1, C3, SFRP2, SPRY1, POLD1, NEIL1, SFN, ICAM5, P4HA1, OAT, ANXA1, SNAI1, PARP4, SKP2, ACSF3, CFI, MAPK8, GUSB, CD300A, LRRC32, IKBKG, ADAM12, CYP4A22, DUSP8, CYP8B1, MELK, CTLA4, NAT1, XCL2, CREB1, TLR3, ROPN1, FGF7, KIR2DS3, CD8B, ULBP2, RAD52, PYCARD, ARMH3, IL2RG, AREG, RAC3, CACNG6, HLA-A, RNLS, HLA-DPA1, H3-5, MR1, MAGEA12, AMER1, PNOC, FZD1, PLA2G4F, SRR, C3AR1, PRKCA, LCP1, CR1, SOST, TRAF6, CCRL2, PRKCE, SLC11A1, PLA2G4A, PIK3CG, CCL5, PTTG1, LYZ, ELMO1, TMEM140, UQCR11, TYK2, NODAL, TSLP, MUTYH, BLM, CACNA1H, TRAF3, FGF14, CD48, CD47, HLA-F, IL18RAP, CKLF, MAP3K1, DOCK9, PLD1, SPRY4, HLA-DMA, IL5, MAVS, ROBO4, WRN, BID, MMP1, SIGIRR, RASGRF1, PSMB5, PLA1A, ACTB, KRT1, NFE2L2, CD33, MX1, IL20RA, AURKA, PNMA1, NECTIN1, CCNB1, CDK2, COX5B, POLR1B, SCGB1A1, NOD1, HPRT1, IL27, NKG7, GNG7, HLA-B, MICB, CXCL6, WNT10B, NOS1, CD207, TWF1, GLUL, TSPAN7, CCL11, RASGRP2, TARP, TNFRSF14, FZD5, SERPINB2, CCL23, RORC, FBXW7, SPINK5, MAP3K14, MERTK, PSMC4, EDN1, FGF23, PIAS4, MSH6, RIMKLB, CX3CL1, CXCL3, SETD2, A2M, LAMB3, PVR, CASP10, FCGR3A, TIAM1, DUSP5, GZMK, TANK, CD3E, LGALS3, SERINC2, SH2B2, STK11, EYA1, TOP2A, CSF1R, CD19, CCR9, CD79B, YTHDF2, CDH1, CTNNB1, MAPK3, GOT2, LAMC2, CDC7, ROR2, FGF8, CD28, MCAM, HSP90B1, BRD3, WIPF1, HMGN5, GPSM3, IFNAR2, LAMC3, BCL6, GRB7, ETS2, NDUFA7, RBX1, GAS1, RAD51, TXN2, MAP3K13, MAML2, ERG, NFATC3, EFNA5, OLR1, CUL1, KLRK1, SHC4, MPL, SLAMF1, C1QA, TGFB3, SIX1, NUMBL, CCL17, BAX, ATG10, TNFSF13, PUM1, ETV1, CCL15, ERBB2, DEPTOR, ANLN, NDUFA13, CHEK1, ANGPT1, MYBL2, ARID1A, TSC1, COX6A1, PLAUR, DLL1, CD84, UQCR10, CD1B, PDGFD, RAD51C, TICAM1, HELLS, SERPINH1, EFNA1, TCF7, CDC6, PROM1, NTF3, CD53, CD209, PRF1, BNIP3L, IFNA1, JAK3, H2AX, CEBPA, EIF4EBP1, IL1RN, DTX3, VEGFD, POU2F2, PCNA, GADD45B, LAMP1, IDH1, SGK2, NKD1, GADD45G, CXCR5, SGK1, RAG1, CD274, HDAC11, ICAM4, MCM5, CPA3, CARD11, EIF2B4, STAT1, H3C2, DGLUCY, E2F4, PPP2R3A, PBRM1, ITGAM, DSC3, PMS2, NSD2, CDK6, CXCR4, HAVCR2, DHX58, BST2, MAPK14, PARP12, SAA1, BIRC3, MAF, GPX1, IL11RA, JUNB, CCL3, ISG15, NASP, MAGEA4, NPM1, ASPNAT, IL3RA, CXCR3, PTEN, IDH2, SHC1, CCL4, SKP1, MAPK1, MPPED1, CD37, TNFRSF11A, ITGB7, APOC3, AKT3, SOCS2, OTOA, CD63, RIPK3, ST6GAL1, HLA-C, CACNA2D1, CEACAM6, ICAM2, NDUFA3, ME2, RELN, KEAP1, SELE, BMP5, C5AR1, FGF22, THBS1, SLC2A1, CXCL13, PC, FLT3LG, KRT7, KLRG1, PTPRC, RBP4, PHF6, CYBB, IL4, TLX1, IL18, P2RY13, DMBT1, MUC1, CD160, CCL3L1, HDAC5, STMN1, PLCE1, ADH6, FANCA, FGFR3, CD5, FUT7, HDAC10, DNMT3A, SYK, RHOB, PIK3R5, CD38, ASL, SRD5A2, CLEC5A, CASP7, HACD2, IFI16, MAPK9, BBC3, PDGFB, TCF7L1, FZD6, XPA, PTGS2, CSF1, PF4, KRT6B, PTPN11, SF3B1, MAGEA1, BAGE, DUSP10, SFTPD, ASPA, IFIT3, ITGA1, CCL18, RHOA, MAP3K8, RIN1, TXNIP, ZEB1, NECTIN2, ITGA7, MCL1, EOMES, SF3A3, SOX2, RGMB, TNFRSF10C, IL12RB2, SOD2, MS4A6A, CCR1, COL1A1, ENTPD1, PDGFC, SOX9, CD86, PDK1, FANCC, TPM1, MAP3K7, NCAM1, RFC4, HLA-DRA, DNMT1, CMTM6, EPCAM, CD99, COL27A1, LCN2, VSIR, TNFSF15, CD7, C1S, FLNB, TSHR, FPR1, TNFRSF10A, CXCL11, MAPK8IP2, PLA2G4C, FEZ1, PIM1, BMP2, CENPF, GTF3C1, IL15RA, EXO1, NF1, HRAS, FZD7, NTRK2, ITGAL, PGM2, TP63, IL10RA, KRT10, SAMD9, MAP3K5, IL26, EIF2AK2, EP300, SNAI2, LGALS9, ITGB1, CD8A, ANGPTL4, FADD, RRAD, WNT10A, HHIP, IL33, MDC1, PSEN2, SPOP, RPS6, RPL23, BCL2A1, ID4, PRDX5, CXADR, WNT3, TTK, ITGB8, ACTR3B, VCAM1, ITCH, TUBB, FZD3, KIR2DS2, CT45A1, ICAM1, COL5A2, GABPA, NDUFB7, OSM, PLOD2, IRF3, NR3C1, CD68, ELANE, ROCK1, ACTA2, NFKBIA, NF2, SLC16A1, SPIB, SELPLG, CYP4A11, APP, NFKB2, NOX1, IL6R, HHEX, TRIM21, CDC14B, BBS1, RFC3, MBL2, HLA-DQB1, TNC, PPP2R1A, MRPL19, RET, SMAD2, CCNE1, MSRB2, ITGB3, GLI1, KRT17, NGFR, HSPB1, IFIT2, HSPA6, OASL, GRB2, TECR, DKK2, GNAS, RASGRP1, TNFRSF25, LAMA5, TAPBPL, TFRC, BMP7, COL1A2, NSD3, CD14, MCM7, S100A9, CSF2RB, CASP3, FANCL, CD24, MNAT1, LIG4, NUF2, GTF2H3, DTX3L, THEM4, SOCS1, NDUFA2, KLRB1, TCF3, NFIL3, SMAD9, CACNA1G, SUV39H2, TGFBR2, PIK3CD, GLUD1, FAS, MIB1, PML, ITGA8, DUSP1, FOXM1, NAPSA, GZMA, ATG7, SMARCA4, SELL, IGLL1, STAT3, CHUK, IFITM1, RUNX1T1, KLRF1, JAM3, SLC7A5, IRAK2, IFNAR1, CD36, POU5F1, NOTCH2, TP73, TFEB, MAP2K4, PLA2G3, HLA-DOB, ATF1, TBXAS1, BLNK, RRM2, GNAQ, CCL21, HNF1A, MYD88, NLRP3, IL24, THY1, CLCF1, SLAMF6, TOX, FCER1G, PPP3CA, GBP4, GADD45A, IL25, LRP6, FUBP1, GOT1, JAML, IL15, ELOB, PBX3, CEBPB, ATRX, BRD4, HLA-DRB3, PPP3CC, RUNX1, ABCF1, RIPK2, CD164, PGPEP1, HLA-G, CCL27, ITGA2B, MRC1, SFTPA1, CACNA2D4, CGAS, TAPBP, LTF, PBK, CXCL2, IL1R2, CD74, HSD17B8, MED12, NFKBIZ, IL22RA1, SHC2, FPR3, KAT2B, OAZ1, FN1, S100A7, CASP9, CC2D1B, MIA, IGF1, DDIT4, NOD2, GIMAP4, PRKAR2A, FOS, NDUFB8, DUSP2, ALKBH3, WEE1, MUC5B, TOLLIP, CDC20, HLA-DQA1, TACSTD2, PURA, IRF4, H3C10, PIK3R1, TGFBR1, CEACAM3, NDUFA11, ARID2, TRAF7, TGFB1, PRKCB, CD4, GPC4, SRP54, PRC1, FOXA2, BAG1, MASP1, CASP12, LAIR1, IL1R1, GNG12, CDKN2A, IFNA17, TNFSF18, CD58, ADH1C, PDZK1IP1, CCL13, IRF8, E2F1, CLEC7A, PIK3CB, TNFSF10, KRT14, CXCL16, PMAIP1, CACNB3, FAM124B, SYT17, SIGLEC5, CHEK2, EPM2AIP1, BCOR, PPL, GSK3B, FLNC, TXK, CCND3, EGFR, HIF1A, TLR1, CDK4, CXCL12, VCAN, ADH1A, KRT18, VEGFB, TREM2, TNFAIP6, BIRC5, APOM, APC, NR4A1, JUN, STING1, DSP, NT5E, NUPR1, BMP6, NDUFS8, TIE1, SRSF2, STAT4, NTHL1, PRKX, NOTCH3, FH, BRIP1, IL2RB, MTF2, TNFSF13B, PYCR1, TLR6, IRS1, EGF, SERINC1, RAF1, SIRT4, TPM4, CCL7, ITGA4, CACNA2D2, PRKAR2B, IL23A, GDF15, CD69, IL1RAP, BRD7, PPARG, SFXN1, NDUFB10, IL7, PPP3R1, REN, SP1, NDUFA1, ATP5ME, GLI3, CYFIP2, LY9, NFATC2, EHHADH, IRAK3, RIGI, PTCRA, CTSH, OAS3, MCM2, S100A8, ANP32B, KLF4, MCAT, REPS1, CNOT2, SOS1, LAT, NRP1, TLR8, TFE3, RICTOR, MYB, MPO, IL21R, CTSW, ITGA5, MGMT, IGF2R, CREB3L1, AXL, SDHA, TDO2, BAIAP3, LY86, CEP55, PECAM1, LILRB3, ACVR1B, CASP8, TLR9, LILRA4, ITGA3, PTPN5, IL18R1, IGF1R, LRP1, HAMP, MIF, ITPK1, STAT2, NCOR1, CTSS, FGF11, NFKBIE, ITGAE, HOXA9, CCL24, GRIN1, FOXJ1, SH2D1A, UBE2C, FUT5, APOC2, TNFRSF8, IRAK1, TBK1, TPTE, CMKLR1, GBP1, SMO, CD3D, CDKN1A, IKBKB, MAP3K20, FLG, SMC3, PLA2G10, TCL1B, CEBPE, SPINK1, CDC25B, SOX17, TPO, PDCD1LG2, MDM2, TWIST1, PPP2R2C, PDGFRA, NGF, S100B, LEPR, GIMAP6, SPP1, IRF1, IFIT1, CSF3R, MMP11, SFTPB, TIRAP, MBNL3, ERCC3, SIRPB2, NDUFA12, RNF43, ABCA3, RELA, LAMP2, MAP2K2, JAK1, ENG, INHBB, PDGFRB, NRAS, FAP, CRABP2, ENO1, IFI35, CXCR2, ELK1, NUP107, NANOG, HAS2, FCGRT, SIN3A, CMTM4, TMPRSS2, LCK, CDKN2C, BRCA1, GNGT1, MLH1, PSAT1, CXCL8, SOD1, RUNX3, IL5RA, WNT2, SPRED1, TNF, TICAM2, USP9Y, KIR3DL2, ANGPT2, ACE2, TAF3, TLR4, WNT5A, PPP2R2B, IRF2, MLF1, ATM, PTCH1, PYCR2, UQCRQ, CTAG1B, ACY1, CD55, CLEC6A, TYMP, EBI3, RPTOR, TBP, VHL, TNFRSF1A, RAC1, IFNL2, HDAC2, LY6E, HSPA2, UBC, HLA-DRB4, ZAP70, HLA-DRB5, HK2, TNFAIP3, COL6A3, PKP3, IDO1, ATF2, MAPK11, RIMKLA, TMEM163, CCL2, ADORA2A, HLA-DQA2, COLEC12, NKX2-1, SETBP1, TRAF1, TPR, IL6ST, TERT, SMAD4, NDC80, CST2, JADE1, CD22, C5, GPR160, CDC14A, CCR2, TAB1, STAT5B, DIPK2B, IFNGR1, JUP, ARID1B, MAD2L2, AFDN, KITLG, CD3G, CCND2, BAD, LDHB, MAP3K12, DUSP4, COX6B1, TNFSF14, PPP2CB, UBE2T, LIF, SIRPA, HCK, MUC2, GHR, RAB7A, PSMB10, CCL19, PSMB8, CD244, BCL2, IL1A, TAL1, KDM5C, CDKN1C, IL7R, MLLT3, ZC3H12A, CDH5, IRF5, TNFRSF13B, TBC1D10B, KIT, SH2D1B, ITGB4, LILRB4, CDH11, LILRA1, GPX4, CYLD, TTR, APH1B, ORC6, STAG2, IRF9, NFKB1, INHBA, PLAU, IL19, NDUFB1, POLR2A, C7, GNA11, AMH, AXIN2, CLEC4A, IL1B, IGFBP3, SMAD3, PRKCG, WT1, PKM, PDPN, TNFRSF10D, IER3, SFTPC, HDAC6, RPS6KB1, PPP3CB, PLA2G4E, CD6, LRP5, FOLH1, RANBP2, SHC3, APOL6, IFIH1, RASAL1, TFDP1, LEF1, CLEC14A, PRKDC, PMCH, ICOS, CEACAM1, LAMP3, TMUB2, TLR5, EPHA2, ASNS, LOXL2, SEMG1, TREM1, NID2, ACVR2A, PVRIG, RAC2, AURKB, PTTG2, IKBKE, CD46, ATP11C, ZNF205, IFT70A, MTOR, SOS2, DDB2, C4BPA, ASCL1, FGFR4, CDKN2D, IL17B, APOA4, KRT5, TNFRSF13C, IFNGR2, KMT2D, TLR10, HPGD, JAG2, ITGA9, CD200, EZH2, MS4A4A, FCER2, KDR, ECSIT, UTY, CD96, CCND1, COL4A4, TIGIT, CD9, SERPING1, KIR2DL1, SMAD5, MUC13, CREBBP, TNFRSF10B, H3C8, CAPN2, LILRA3, CREB3L4, SLC39A6, TNFRSF1B, THBD, PLA2G2A, FCGR2B, CPSF7, DLL4, MMP7, HK1, TMEFF2, IRAK4, RPS27A, BATF, SMARCB1, LAMA3, PAX5, SLAMF7, BMI1, NLRC5, COL11A2, WNT2B, CLU, TNFRSF17, TGFB2, MAPK8IP1, POU2AF1, SREBF1, TCL1A, CDK1, FGF12, FSTL3, PLA2G1B, FCGR2A, CASP1, SERINC5, ID1, LY96, BAMBI, SPA17, NFATC1, CD81, MAP2K6, TNFRSF4, PRMT8, ITGB6, TAP2, PLCG2, FBP1, TLK2, C1R, PEBP1, PTCD2, PSMB7, CXCL1, CDC25A, GMIP, TRAF2, LTBP1, BLVRA, NSD1, CD40, MFNG, AXIN1, LEFTY1, ISG20, HSPA1A, MYCT1, MXI1, PRKACA, FLT3, FZD8, RORA, FASLG, IL23R, NDC1, PIN1, CDH3, PIK3CA, IL16, RASA4, MBNL1, FZD4, COXFA4L2, FOXO4, ITGA2, SMC1A, NRDE2, SELENOK, BNIP3, TNFRSF18, GATA1, CLEC4E, DPP4, COL3A1, ADH4, MSH2, TNFRSF12A, CBLC, CTSL, ADA, CD59, IL34, MAPKAPK2, HMGA1, JAK2, FUT4, IL2RA, BIRC7, MET, EPOR, CHIT1, DUOX1, CES3, C1QBP, LILRB1, EGR1, NDUFB11, KLRC2, SSX1, GZMB, PTGER4, EWSR1, LFNG, CD180, API5, PTPRR, PLCB1, RB1, ERCC6, MARCO, ID2, FURIN, MECOM, CDKN1B, FCGR1A, SLC16A2, GPI, TLR2, HSD11B1, POLR1G, CACNG4, MRM2, PPP3R2, COMP, SLC1A5, AKAP1, OAS2, CXCL9, NDUFB4, PRKCD, UBA7, MS4A1, CD34, NOS3, IRF7, BCL2L1, KRAS, PAX8, C6, PRDM1, CFB, LILRB2, HLA-DOA, MYC, ZEB2, CBL, PRKAR1B, CCR4, NDUFA6, SIGLEC8, IL13RA1, CD276, BMP8A, PFKFB3, MICA, CDC25C, FUT8, GNLY, IFNLR1, COL5A1, PHGDH, POLB, BCL6B, SERINC3, RYBP, ADM, CD27, TNKS, RIPK1, HMGA2, MUC4, KIF2C, CD80, F2RL1, PSMD7, PDCD1, STC1, IFI27, MMRN2, U2AF1, SPN, ATOX1, B2M, WDR76, NBN, ITGA6, SFRP4, CDH2, NCOR2, PLAT, RRAS2, ALDOC, POLR2H, ABL1, CARD9, MAP2K1, MASP2, TPI1, HOPX, ETV7, CD247, TBX21, RPL7A, CD163, ESR1, ITGAV, FOXC1, ATP5F1D, FLNA, PIK3R2, NTRK1, TET2, CALML3, VEGFA, LDHA, PSMB2, SMAP1, CCNA1, ITK, CDKN2B, BRCA2, TNN, CXCR6, PALMD, OLFML2B, SAMSN1, ITGAX, CACNA1C, LEFTY2, SPRY2, DST, FGF20, ARNT, STK11IP, ANKRD28, MFGE8, MEN1, AKT2, DAB2, EGR2, FANCF, TNFSF12, LTA, LTBR, OAS1, CD1E, TNFRSF11B, MLPH, GZMH, HEY1, PSMB9, MAGEA3, CACNA1D, SSX4, CD79A, NOTCH1, GDF6, CCNA2, CXXC5, FLT1, ITGB2, SOCS3, FANCG, FST, IL4R, BATF3, PRR5, LAG3, RAD21, P4HA2, GATA2, TNR, ATP2A2, NCR1, FYN, NFATC4, KRT19, SFRP1, PSPH, HMGB1, ERCC2, MUC5AC, TNFSF8, LILRA5, ILF3, ICOSLG, DNAJC14, LYN, SBNO2, NFAM1, FOXA1, IFNA2, DAXX, MEFV, RBL2, NR4A3, COL6A6, C1QB, RELB, FGFR1, MME, POLR2J, TBL1XR1, GATA3, PBX1, JAG1, PRUNE1, ERO1A
Column: jciinsight-8-157837-s177.xlsx-wgcna_covid_module_membership-gene_id
Caption: Supplemental table 4

Genes (1615): FZD8, TNFRSF10C, EP300, CD8B, CD80, RBP4, IFIT3, IFNA7, CD14, NR4A3, ECSIT, PPP2R3A, CALML3, IGF1R, FLT3, MCM5, SPRY1, DST, XCR1, BNIP3, PTPN5, MUC13, MAPK3, COL5A1, SIRPB2, MBNL1, MAPK1, CCR2, SELENOK, JAK1, GNAS, GATA1, MAGEA4, HDAC2, NOX1, SMAP1, CDC6, RPTOR, LYZ, DDIT3, TNF, ENO1, PRF1, AURKB, TNFRSF10B, IRAK1, IL17B, SOS2, TCL1A, IGLL1, NOD2, OAT, IL6, PRKCB, HERC6, PSAT1, MDC1, OSM, TANK, ITGA7, CSF2RB, ERCC2, TXK, RASGRP2, ETV7, TCF7L1, PDCD1, NDUFB1, PHF6, S100B, BMP8A, NAPSA, MUC4, FZD4, NDUFB4, RAD51C, LAMP3, TACSTD2, LILRA3, RBL2, PEBP1, HLA-DRB5, HK1, EWSR1, COX6A1, NDUFA2, TNFSF18, TRAF3, PLA2G4F, SSX4, ACY1, IL12RB1, TUBB, CASP3, IL36R, SAMD9, GDF6, HLA-E, CPSF7, CCL18, HLA-DPB1, THY1, IDH2, MLPH, RAD51, UBE2T, COL11A1, RGMB, CLEC4E, COL17A1, ENDOG, CXCL2, NUMBL, FOXA1, IRF4, CCNA2, NUF2, MX1, ATG5, FGFR3, NDUFB11, IFNLR1, DUSP5, TBX21, AXIN2, ZC3H12A, LAG3, PKM, NOS1, NDC1, GABPA, CCL23, RUNX1T1, SRR, PPBP, TLX1, MASP2, SOX2, HDAC3, ARID2, HSPA2, NGF, MRE11, SFRP2, LDHA, APOC3, MMP7, ACVR1B, IFI16, IFNA17, IL12RB2, AQP9, EHHADH, PML, SLC39A6, COX6B1, MRPL19, TLR9, SBNO2, TDO2, SOS1, PSMC4, NFKB1, RAC3, CDC25A, HLA-DOB, MFNG, FCGRT, VEGFB, TPSB2, KRT5, SERPINB2, INHBA, RRM2, TTR, KLRD1, IL1A, ITGA9, CDH3, DUSP2, CACNA1H, TRAT1, CDKN2B, IL3RA, TLR6, CYP4A11, IFNA2, CTSH, IL1B, WEE1, BRD7, PSEN1, KDM6A, PRMT8, CD163, SGK1, LAMC3, FAS, BATF, MSH2, KRT7, TRAF6, CD19, LY96, EGFR, CXCR2, MAP3K1, ALDOA, FASLG, PMAIP1, STAT6, NDUFA12, WDR76, CXADR, HDAC4, CDK4, MKI67, RIMKLA, LTA, RUNX1, ERO1A, IL6R, BMP2, THBS4, PIK3CG, NT5E, SGK2, MMRN2, BTLA, REN, TP73, IL13RA1, PYCR2, IRAK4, REL, NOS3, CKLF, CC2D1B, GBP1, MLF1, NCR1, MAF, PTTG1, APP, PPP2R1A, DLL4, CTSG, TGFBR2, KRAS, MRC1, SMAD5, GPX4, NCF4, RNF43, HLA-F, NFKB2, SRD5A2, WNT3, TICAM2, LTBR, IL2RB, ARID1A, TYMS, FBP1, CDK6, CD1E, CD36, FADD, GUSB, TREM1, JAG1, ELANE, CD247, HMGB1, CCL7, KYAT1, NFATC2, NASP, FURIN, DNAJC14, ROCK1, BMP5, CDKN1A, APH1B, KITLG, BRCA1, SMAD3, IRF2, CBLC, UBC, GNGT1, HOPX, ATG12, C2, BMP6, OPN3, ANGPTL4, PNMA1, NGFR, ANLN, TGFB1, TNFRSF17, FANCF, ACE2, CACNG4, PLCG2, CDKN1C, PAX8, FGF12, DTX4, LY6E, KRT6B, SFXN1, PDGFA, IL18R1, CD160, CT45A1, PRDX5, PRKCD, GZMM, BIRC3, RET, MAP2K1, SFRP4, CACNA1C, GLS, UQCR10, ITGA4, NCOR2, HSD17B8, IKBKB, MAGEA3, CX3CL1, CD81, LAMP2, TNFAIP3, PTPN11, SELPLG, SIGLEC1, TPTE, CXCL9, CD58, PDK1, MUC5B, THBD, ACOT12, DAB2, PF4, SLC16A2, CLEC7A, DMBT1, SOD2, BST2, PLCB1, VSIR, STAT2, ITK, SOCS3, CSF1R, CFD, CD180, TNFRSF11B, CD164, TNFRSF1B, NR4A1, DTX3L, RELA, ZBTB20, SLC11A1, RELB, AREG, TYMP, INHBB, SPA17, NFATC3, TRIM21, EGR2, EIF2B4, MYBL2, CACNA1D, PRKCG, TPR, FYN, PPP2R2B, CD276, TBL1XR1, IL18, ASPNAT, FCGR1A, CBL, ST6GAL1, RIGI, IL16, MPPED1, SELL, ATP2A2, JUNB, IL5RA, BAP1, OTOA, CCR5, YTHDF2, LILRA4, PRKCA, DUOX1, MAP3K5, AKT3, BST1, KDR, LCN2, MBL2, TSHR, RIPK1, ATG16L1, CDC20, MSR1, PDZK1IP1, KIR2DS3, NDUFA3, PSMB7, DPP4, ITGA2, TLR4, CDKN1B, FST, CAPN2, ICAM2, COX4I1, NFKBIZ, SOX9, RPS6KA5, EGF, TNFRSF13C, ZEB2, MEF2C, SKP2, PMS2, KLRC2, PRC1, COX5B, NANOG, IFIH1, GAS1, FH, DNMT3A, MEN1, FEN1, TWF1, DTX3, CCR4, FGF10, FOS, GIMAP6, PHGDH, PVR, MAP2K2, ISG15, TNFSF14, MED12, NCAM1, MST1R, MGMT, PLCE1, HLA-B, MEFV, CD79B, PRKDC, PMCH, IER3, H3C10, TCL1B, MAGEA1, GLI3, CTSW, SIRT4, MAPK10, APOA4, TSLP, PIK3R2, FGF23, NDUFA13, SIGLEC5, DUSP10, BNIP3L, TOP2A, IL19, MCM7, CD4, COL1A1, TET2, BCL2L1, ATG7, PRKX, TREM2, BATF3, CD86, GNG12, C1QB, PC, SMARCA4, TNFRSF25, HSP90B1, WIF1, ERBB2, FLT3LG, TIGIT, MS4A2, LAT, C4BPA, VHL, CACNA2D4, MDM2, IFI6, LGALS9, TSC1, CRABP2, WNT5A, NTRK2, MBNL3, EOMES, ANGPT2, EPM2AIP1, ADH6, TBP, HLA-A, ID2, PLAU, EPHA2, CDC25C, PLD1, NKX2-1, ITGB6, BMI1, TFEB, RUNX3, KRT1, PRKACA, LRP6, BAG1, SPINK1, STC1, NDUFS7, CUL1, PRLR, SLC7A5, RSAD2, IRF1, HPRT1, NDUFB7, CD6, CLEC4A, MLLT3, IL7R, VEGFC, PSMB9, HCK, P4HA2, PSMB10, TNFRSF1A, BRD2, ADH1B, TRAF2, THEM4, PBX3, BAIAP3, C1S, CENPF, KRT10, KIR2DL1, CCL17, PCK2, GADD45B, RPL7A, SSX1, BAX, SF3B1, NRDE2, CD74, RASGRP1, MAPK9, CREB3L1, PTPRR, OLFML2B, PRKCE, TCF3, FUT5, ENTPD1, FOXM1, FOXC1, CHUK, CSF1, MET, SMAD4, TNFRSF10A, ITCH, TPI1, LAIR2, KDM5C, KRT18, DGLUCY, KAT2B, MAPK8IP1, SCGB1A1, A2M, MR1, LY9, IRAK3, ETS1, IDO1, BAMBI, GZMH, CD2, TGFBR1, DUSP6, TNFRSF4, FOXA2, ERCC3, GTF2H3, BLM, NPM2, PPP3CB, RPS6KB1, POLD1, ADH1A, HAS2, FGF8, CES3, ITPK1, IL1RAP, ITGB7, ARID1B, HEY1, MYCT1, CD300A, MAP2K4, RAC1, C3, PRKACB, LEFTY2, SPINK5, SERINC5, AMH, G6PD, SFTPA1, FCN1, PLAT, VCAN, IRS1, CD207, BRD4, PGC, STAT3, SPIB, CD55, MIA, CD27, PLA2G4C, MAPK14, S100A7, POLR2J, FLT1, LFNG, CD37, IL32, MS4A1, SERINC1, PSMB8, PYCR1, NOTCH2, TMEM163, BCAT1, SPRY2, HIF1A, ICAM1, CD47, TIE1, GMIP, H3-5, MXI1, FUT8, KIF2C, FOSL1, ANP32B, HDAC10, ZBTB16, KRT19, TMPRSS2, TNFRSF18, LAMA3, NKG7, GPX1, LTB, MICA, CXCL5, RAD50, CD63, EYA1, KIR3DL2, THBS1, LTF, ARMH3, CD1B, RAC2, TAF3, IL18RAP, CCR1, CD274, CACNA2D1, MAPK8IP2, API5, ICOS, COLEC12, COL4A4, STK11, MAGEA12, PARP12, BCL6B, PIK3CA, BTK, BIRC7, RAG1, SF3A1, PARP9, CTLA4, CDK2, TBXAS1, PKMYT1, PGPEP1, WNT10B, ZEB1, JAK2, CLEC5A, TERT, LILRB4, IKBKG, CREBBP, SLAMF6, CCND3, GPI, FLNC, MSRB2, SPRY4, C6, RAD21, JUP, CXCR3, HNF1A, RASA4, OAS2, MUC5AC, TMUB2, NOS2, NFKBIE, SYT17, ITGB3, TSPAN7, CD69, SMC3, ENG, CD96, SMAD2, CD24, FGF11, HSD11B1, BCOR, MAPKAPK2, CASP9, SFRP1, VEGFD, EIF4EBP1, RIPK3, TNFSF13B, CREB5, ABCF1, SPOP, PCNA, HACD2, CD8A, ULBP2, HGF, IL23R, TFE3, CST2, FCGR2B, MAP3K13, TFRC, WNT2B, GZMB, NFKBIA, DOCK9, RELN, JAML, ACTR3B, PBK, CYP8B1, CD244, EFNA5, GNA11, SFTPB, NOD1, TECR, FCGR3B, GRB7, LAMB3, CD99, GIMAP4, CD70, COL27A1, DSP, ROPN1, IFITM2, AKT1, SERPINH1, ATG10, PIAS4, PIM1, CXCR5, CXCR6, LILRA5, GNAQ, CYFIP2, MUC1, ACTB, IL4R, GLUL, PNOC, PTGS2, FBXW7, PDGFB, SIX1, IFI27, DUSP4, HLA-DQA1, ICAM5, P4HA1, ITGA1, TP63, TNFSF15, FANCC, LAMC2, IL24, PLA1A, BMP4, NF2, TAPBP, CFI, DHX58, IFNGR2, DUSP1, CCL3, CD59, PLA2G10, SERPING1, SOCS1, CD22, HES1, TGFB2, DLL1, MAML2, PTPRC, ABL1, JUN, CD48, ASXL1, GATA3, HDAC11, EIF2AK2, SERINC3, ELOB, LAMA5, HMGA2, SYK, ERG, BMP7, GLUD1, ATOX1, CASP10, TMEM140, CCL2, CMTM6, RIN1, STK11IP, ADORA2A, LILRB1, ANXA1, CSF3R, UBB, SOX17, LEPR, POLR2H, TPO, IL1RN, NECTIN1, CD53, MARCO, IFNGR1, PSMD7, MCL1, GOT1, MCM4, CCRL2, PGM2, PLA2G6, OLR1, HDAC6, SOST, CCNB1, TNC, IFIT2, ZAP70, SIN3A, KIR2DS2, C7, CCNE1, H3-3A, ASPA, COXFA4L2, IFT70A, TNFSF8, CLEC6A, LDHB, ESR2, PURA, WNT10A, FLNB, AFDN, LAMP1, GATA2, ABCA3, CCNA1, CHIT1, AXL, POU2AF1, ADH1C, CCR7, SMARCB1, WT1, CCND2, NDUFA1, GPT, XPA, IFITM1, CXCL12, COL11A2, EDN1, BIRC5, SFTPC, MAD2L2, XCL2, GSK3B, ELMO1, SDHA, REPS1, TBC1D10B, CACNG6, AURKA, CTSS, IL22RA1, NKD1, FGFR2, MYB, CHEK2, TRAF1, MAP3K20, MIF, ATP5F1D, CMKLR1, FCGR3A, SHC4, DUSP8, MS4A4A, IL17RB, NECTIN2, PDGFC, PLA2G1B, NOTCH3, MSH6, SERINC2, FZD3, GZMK, ADH4, PIK3R5, CD84, MPL, SH2B2, ME2, MAPK11, FPR1, CNOT2, NLRC5, SF3A3, MRM2, CDC14A, SOD1, SH2D1A, ANGPT1, CD79A, POLR1B, CDH11, C1QBP, NEIL1, MELK, CD46, USP9Y, NDUFS8, GNLY, UQCRQ, GBP4, HMGN5, HLA-DMB, PDGFRB, CARD9, S100A9, FZD2, NBN, RAD52, CR1, APOL6, IL5, LRP1, MYD88, SREBF1, KLRF1, CD209, FCER1G, EGR1, FCGR2A, ADM, MAP3K8, PPP3R1, TOLLIP, STMN1, PPP2R2C, RB1, ICOSLG, EXO1, PTEN, COL6A6, PTCH1, TIAM1, CXCL14, CASP12, UTY, HSPA6, TLR2, PSMB5, NFATC4, STAT5B, ID4, CD38, VEGFA, PRKAR2B, TLR1, TNKS, IL33, RBX1, PLA2G4E, KRT14, SELP, TP53, SHC3, RORA, TNFRSF13B, PARP4, HDAC1, RAF1, MAP3K7, TMEM45B, FGFR1, OASL, CXCL13, BCL2, TICAM1, HOXA9, GLI1, SMO, NFE2L2, OAS1, TNFRSF8, PGF, ZNF205, NFAM1, TBK1, POLR2A, RRAD, IFNA1, DAXX, IRGM, TXN2, PFKFB3, IL34, TAPBPL, RIMKLB, CCL8, CXCL10, NDUFA7, ALKBH3, UBE2C, NDUFA6, IDH1, ITGAE, CEACAM6, LIF, HPGD, MTF1, LRRC32, NOTCH1, CDKN2D, MTF2, KMT2D, RORC, TXNIP, CCL5, F2RL1, BCL2A1, E2F4, LILRB2, IRF7, PBX1, COL2A1, EPOR, WRN, CYP4A22, CDH1, CCL22, FN1, HLA-DQB1, FGF20, CHEK1, CASP7, LEFTY1, NTRK1, C3AR1, CDKN2A, STAT1, PRKAR1B, CD28, RANBP2, PECAM1, SHC1, ASCL1, PTGER4, TNFSF12, MERTK, TRAF7, TAP1, PLA2G3, GTF3C1, CEBPA, CEACAM1, IL23A, FUBP1, SNAI1, ILF3, ITGA8, ARNT, RHOB, TLR10, INPP5D, BLVRA, TNFRSF10D, COL3A1, CXCL8, SIRPA, FANCA, DNMT1, PPARG, MS4A6A, IRAK2, NR3C1, KMT2C, SERPINA1, MECOM, KEAP1, PDPN, TNFSF10, E2F3, CCND1, TLR7, CD40, ATM, ORC6, ROR2, CD9, TIRAP, IL2RG, LOXL2, CACNA2D2, MAPK8, IRF5, ELK1, CDC14B, PLA2G4A, NFIL3, FCER2, SLAMF1, MCM2, IL7, TAB1, ATF1, IGFBP3, LCP1, ITGB2, CMTM4, LILRB3, SMC1A, H2AX, TWIST1, SNAI2, HAVCR2, PLAUR, CXCL11, PTCD2, FGFR4, CEP55, WIPF1, RASGRF1, CACNA1G, FEZ1, APOM, HLA-DRA, ITGB8, CTSL, CD34, DDIT4, H3C8, GHR, KLRK1, PTCRA, TNFSF13, TNR, JADE1, KLRG1, CXCL16, HHIP, POU5F1, AMER1, ZIC2, COL6A3, CXCL6, MMP9, RPS6, CCR9, IRF9, GPC4, IRF8, BCL6, PPP3CA, PLA2G2A, MCAT, RPLP0, IL25, CXCL1, RFC4, CARD11, FZD1, CCL11, LCK, PAX5, TCF7, IFNAR1, ICAM4, IFNL2, ITGAM, ANKRD28, F13A1, ASL, CREB1, SAMSN1, FANCG, RIPK2, CXCR4, PPP3R2, IL21R, MAP2K6, FGF22, TTK, ITGA6, ISG20, SHC2, LYN, DIPK2B, MAP3K12, NPM1, PRKAR2A, EZH2, CACNB3, NLRP3, LCOR, STAG2, HLA-DPA1, SLAMF7, TNFAIP6, HSPA1A, NDUFB8, SEMG1, CYLD, FZD6, BRIP1, S100A8, IL33R, GRIN1, STAT4, BRCA2, AQP5, ALDOC, C1QA, NF1, COL24A1, SFN, CD44, AKAP1, RICTOR, NTHL1, UQCR11, IL17RA, CD200, IL26, H3C2, CD83, ADA, FPR2, RPL23, OAZ1, SLC25A1, KLRB1, NSD2, SKP1, TLR5, EBI3, SPN, ITGAX, SFTPD, FAM124B, APC, MTOR, TPM1, CDKN2C, LILRA1, MASP1, PPARGC1B, JAK3, MUTYH, PIK3CB, MICB, HLA-DMA, MYC, TAP2, ACSF3, NAT1, IL10RB, ATP5ME, CREB3L4, ALCAM, PDGFD, TYK2, HLA-DOA, IL15, MPO, CFB, NCOR1, POU2F2, IL10RA, IL27, MFGE8, CTAG1B, CCL13, SELE, ATP11C, CEBPE, CDH5, CDC7, FOLH1, IFNG, IL4, FANCL, IFI35, ATRX, SRP54, CD68, GADD45A, CGAS, C5, RPS27A, HLA-DQA2, CXXC5, ICAM3, ETS2, FGF21, CD3G, NDUFB10, PDCD1LG2, ID1, CLCF1, FGF14, BBC3, HK2, NODAL, CD3D, CXCL3, CD5, OAS3, ITGA5, TNFRSF11A, NSD3, PALMD, TAL1, P2RY13, RNLS, PROM1, SIGIRR, HLA-DRB3, CIC, FLNA, SETBP1, ESR1, LY86, RASAL1, RHOA, HLA-G, PPP2CB, CYBB, APOC2, MCAM, NUPR1, GPSM3, KIT, IL6ST, BLNK, GOT2, PRUNE1, MAP3K14, CEACAM3, NSD1, GBP2, BAD, TNFRSF14, MDM4, FLG, TLR3, SOCS2, MMP11, C1R, POLR2D, NTF3, BRD3, COMP, CPA3, ERCC6, U2AF1, MAVS, HRAS, JAG2, FGF7, TMEFF2, TPM4, COL5A2, IFIT1, IL20RA, CD7, FUT7, IGF1, CCL15, CASP8, CD3E, B2M, JAM3, PDGFRA, FOXJ1, EFNA1, GDF15, PPL, CCL4, GADD45G, RAB7A, LRP5, IGF2R, CDK1, PLOD2, NUP107, HELLS, CD33, PSMB2, IL11RA, CCL20, SP1, CASP1, CDC25B, LEF1, TFDP1, CEBPB, IL1R2, PYCARD, HDAC5, TNFRSF12A, CCL21, LAIR1, GRB2, NDC80, PYCR3, DSC3, SLC2A1, ACVR2A, PSPH, ATR, MUC2, DKK2, PUM1, SUV39H2, PIK3R1, SLC16A1, RRAS2, FSTL3, COL4A5, LGALS3, CCL27, VCAM1, IKBKE, FZD7, PLK1, NID2, SIGLEC8, DDB2, COL1A2, CLU, KRT17, PIN1, SAA1, C5AR1, PBRM1, UBA7, PVRIG, POLB, ETV1, LIG4, TOX, PIK3CD, RASGRF2, MNAT1, PTTG2, SH2D1B, ACTA2, EIF5AL1, FGF2, BBS1, HLA-DRB4, IFNAR2, GZMA, ADAM12, RFC3, IL15RA, SMAD9, HSPB1, FUT4, GNG7, PRDM1, AXIN1, ITGAV, MIB1, ITGA3, ROBO4, TGFB3, SETD2, CDH2, ASNS, WNT2, FOXO4, FAP, ATF2, NRAS, CTNNB1, EPCAM, DEPTOR, IL2RA, CCL24, SRSF2, HHEX, HLA-C, TNN, CLEC14A, IL1R1, CCL19, ITGA2B, LTBP1, FPR3, MMP1, FZD5, PRR5, ATF3, ITGB4, TLK2, HAMP, IRF3, E2F1, NFATC1, MLH1, AKT2, MME, SPP1, ITGB1, TLR8, PPP3CC, KLF4, SPRED1, PKP3, NRP1, ITGAL, RYBP, HMGA1, PSEN2, SLC1A5, BID, COL4A3, NDUFA11, GPR160
Column: jciinsight-8-157837-s177.xlsx-wgcna_covid_module_membership-gene_name
Caption: Supplemental table 4

Paper: PMC9977306 (part 1 of 2)
